Paper: PMC9414516
Source: Rummagene, which extracts columns of genes from supplementary tables. Genes are given as human symbols even where the study used another organism, and not in the table's order.

Column: polymers-14-03265.nxml--Antigen
Caption: at room temperature and incubated, at 4 °C, overnight with combinations of primary antibodies (**Table 1**)  Primary antibodies used in this studyBcl2BAXpS6RBPMScaspase3Iba1TLR2TLR4NLRP3GAPDH
Genes (6): BAX GAPDH NLRP3 RBPMS TLR2 TLR4
